Paper: PMC7815719
Gene lists read by software from the paper's tables and supplementary files (Rummagene). Names were converted to human gene symbols, whatever the organism studied; row order is not kept.

Column: 42003_2020_1603_MOESM4_ESM.xlsx-Sheet1-Unnamed_0
Caption: biotinylated RING-type E3 ligases and FLAG-tagged cFLIPL in vitro and tested their interaction (Fig. **1**)  Supplementary Data 1
Genes (219): RNF166, RNF144A, SIAH1, TRIM17, RNF151, RNF183, BRCA1, TRIM55, TRIM11, RNF148, RNF26, RFPL1, PJA2, MARCHF8, TRIM65, TRIM22, HLTF, TRIM54, RNF149, PCGF5, RCHY1, XIAP, SH3RF2, RNF126, RNF34, RLIM, CBLC, RAPSN, DPF1, WDSUB1, MDM4, ATRX, RNF19A, RNF43, RNF150, PRKN, DTX1, RNF168, RBCK1, CGRRF1, DTX3, LNX1, RNF10, TRIM48, RNF182, RC3H2, RNF180, COP1, MID1, RNF8, UBOX5, RNF217, TRIM34, TRIM28, RNF146, UHRF1, MIB2, TRIM62, RNF5, TRIM15, RNF128, RNF19B, NEURL1, TRIM31, TRIM39, TRIM23, TRIM9, SIAH2, RNF32, RNF185, TRIM13, TRIM69, BARD1, RNF20, NEURL2, MARCHF9, PHF7, RNF25, TRIM49, OBI1, RNF144B, RAD18, VPS11, ZSWIM2, RNF114, UHRF2, RNF24, MARCHF6, PDZRN4, PEX12, RFFL, LONRF2, TRIM68, BFAR, RNF4, RNF13, FANCL, BIRC3, TRIML1, MKRN2, TRIM25, TRIM32, ZNF598, LONRF3, PCGF1, PCGF3, TRIM21, MARCHF2, RNF41, RNF212, MKRN1, TRIM60, VPS41, MARCHF3, VPS18, TRAIP, GTF2H2, NSMCE1, LNX2, NFXL1, RNF175, DTX4, NEURL3, TRAF4, MARCHF1, TRAF7, TRIM37, SHPRH, RNF123, RNF133, TRIM74, RNF38, STUB1, TRIM61, RNF40, BIRC7, PCGF2, TRIM10, CBLL2, ARIH2, PJA1, DTX2, TRAF6, RNF11, RBX1, MEX3B, RNF103, PRPF19, RNF125, RSPRY1, MARCHF5, LRSAM1, UNKL, RNF130, RNF44, OSTM1, TRAF2, MID2, RNF112, RNF122, PML, TRIM52, MIB1, TRIM45, RBBP6, RNF152, TRIM24, SYVN1, NHLRC1, MYLIP, TRAF5, CHFR, RFPL3, RNF141, RNF115, CBL, BMI1, CBLL1, PPIL2, TRIM36, ZNRF1, RNF167, ZNRF4, TRIM51, TRIM59, TRIM56, RNF170, RING1, RNF7, TRIM5, DCST1, NFX1, RNF31, PEX10, TRIM4, PCGF6, BRAP, TRIM27, TRIM43, ARIH1, RAG1, BIRC2, RNF6, RNF111, TRIM42, ANKIB1, TRIM47, RNF138, TRAF3, MUL1, CBLB, PDZRN3, ANAPC11, CCNB1IP1, RNF113A, MDM2, NOSIP, TRIM8, MGRN1
